Paper: PMC8228852
Gene lists read by software from the paper's tables and supplementary files (Rummagene). Names were converted to human gene symbols, whatever the organism studied; row order is not kept.

Column: biomedicines-09-00639.nxml--Target
Caption: Major resources are listed in **Table 1**  Major resources tableACE2TMPRSS2β-ActinIL-6CCL-2IL-18IL-27IFN-γPAI-1Gal-3
Genes (6): ACE2 IL18 IL27 IL6 SERPINE1 TMPRSS2
